Paper: PMC7060870
Source: Rummagene, which extracts columns of genes from supplementary tables. Genes are given as human symbols even where the study used another organism, and not in the table's order.

Column: SCI2020-3670412.nxml--Cell_surface_marker
Caption: CD105, CD73, and CD166 and negative for endothelial (CD31) and hematopoietic cell markers (CD34) (**Table 1**)  Average expression of mesenchymal, hematopoietic, and endothelial stem cell markersCD29CD44CD90CD73CD105CD166CD34CD31
Genes (7): NT5E THY1 CD34 CD44 ITGB1 PECAM1 ALCAM
